Paper: PMC6941328
Source: Rummagene, which extracts columns of genes from supplementary tables. Genes are given as human symbols even where the study used another organism, and not in the table's order.

Column: 12967_2019_2194_MOESM5_ESM.docx-0-Gene_symbol
Caption: known to be expressed on cytotoxic T lymphocytes, Th1 cells, B cells and KIR-expressing CD**5**  Additional file 5. List of differentially expressed immune genes when comparing CML patients treated with TKIs plus IFN-α and patients receiving TKIs alone. The differentially expressed genes (fold change > 4 or < 2) are ranked by corrected p value. Data were analyzed using the nSolver™ software package, version 4.0 (NanoString Technologies Inc., Seattle, WA)
Genes (20): BST2, CD38, CXCL10, FEZ1, IFI35, IFIT1, IFIT2, IFITM1, IL1RN, IRF7, ISG15, ISG20, KIR3DL2, KLRB1, MX1, OAS3, RIGI, SERPING1, SIGLEC1, TNFSF10
